Source: Rummagene, which extracts columns of genes from supplementary tables. Genes are given as human symbols even where the study used another organism, and not in the table's order.

Genes (10): ADCY8, AEBP1, BMP5, FOXA1, GATA4, ITIH5, LAMB1, PDE4DIP, SIRPA, SIRPB1
Column: v1.xml-Table_2-Toppgene

Genes (10): ADAMTS18, ARHGEF17, CLASRP, DIAPH1, FOXA1, GATA4, GPX7, LAMB1, ZFHX3, ZNF263
Column: v1.xml-Table_2-Endeavour

Paper: PMC3570587
